Paper: PMC1153715
Gene lists read by software from the paper's tables and supplementary files (Rummagene). Names were converted to human gene symbols, whatever the organism studied; row order is not kept.

Column: gni098.nxml--Gene
Caption: test the ability of this method to detect splice variants in 13 selected genes (**Table 2**)  Relative splice variant expression profile in six tissue samplesHNRP A2B1ACTN-4BCL2L1CASP9HellsKeratin 8NME1PCBP4PPP1R11RAB1ARESTTERTVEGFAverage
Genes (9): CASP9 VEGFA TERT RAB1A PPP1R11 BCL2L1 NME1 REST PCBP4
